Gene lists read by software from the paper's tables and supplementary files (Rummagene). Names were converted to human gene symbols, whatever the organism studied; row order is not kept.

Genes (7): DKK1, EGFR, IGFBP2, IGFBP5, SERPIND1, TAGLN2, TFPI
Column: 13287_2021_2276_MOESM5_ESM.docx-0-Supplementary_Table_1_Proteins_identified_in_MSC_SLP_1
Caption: MSC administration has the potential to become an effective therapeutic strategy for treating ALI [**1**]  Additional file 5: Supplementary Table 1. Bioactive ingredients in MSC SLP detected by LC-MS/MS. Proteins was digested and extracted form MSC SLP and analyzed by MS. Various biomolecules were identified in MSC SLP, based on the MS data and analysis with Proteome Discoverer software (version 2.2)

Genes (7): CD44, CD5L, FLNA, IGFBP3, IGFBP7, SERPINE1, TFPI2
Column: 13287_2021_2276_MOESM5_ESM.docx-0-Supplementary_Table_1_Proteins_identified_in_MSC_SLP_3

Paper: PMC8008635
